Paper: PMC5258837
Gene lists read by software from the paper's tables and supplementary files (Rummagene). Names were converted to human gene symbols, whatever the organism studied; row order is not kept.

Column: v1.xml-Table_4-Unnamed_1
Genes (7): CTNNA3 CYP1A1 GSTT1 LAMC2 MDM4 MSH2 XRCC3
